Paper: PMC7005623
Gene lists read by software from the paper's tables and supplementary files (Rummagene). Names were converted to human gene symbols, whatever the organism studied; row order is not kept.

Column: MGG3-8-e1027-s001.docx-0-Gene
Caption: of the patients (41.5%), including 31.7% (13/41) of which were in characterized genes (Table **S1**)  Click here for additional data file
Genes (14): CACNA1C, ATP1A2, IL2RG, G6PD, ACTC1, SPAST, ASXL3, FANCA, CLN8, POLG, ACTA1, SOX10, MAGEL2, SPTBN2
